Paper: PMC8096271
Gene lists read by software from the paper's tables and supplementary files (Rummagene). Names were converted to human gene symbols, whatever the organism studied; row order is not kept.

Column: gkab224.nxml--Unnamed_4
Caption: All but one of the 66 predicted VNTR alleles were confirmed at 1**3**  Experimental validation resultsGeneSTK32CLINC01168+DNAJC3RASA3BEGAINMEGF11RPTORRNF138SLC12A7ARL10TENT5AMRM2+, LFNG+IRF5
Genes (12): BEGAIN RPTOR IRF5 ARL10 MEGF11 DNAJC3 STK32C RASA3 RNF138 SLC12A7 MRM2 TENT5A
